Paper: PMC12243147
Source: Rummagene, which extracts columns of genes from supplementary tables. Genes are given as human symbols even where the study used another organism, and not in the table's order.

Column: 13075_2025_3595_MOESM2_ESM.docx-0-Supplementary_Table_1_Top_Up-Regulated_and_Down-Regulated_Proteins_p_0_05_Between_Diffuse_SSc_with_SSc-ILD_and_Diffuse_SSc_without_ILD_cases_2
Genes (167): CCL8 SIGLEC1 GRK2 TGFBR2 APOA1 FRZB DHH USP25 PI3 IL3RA BSG FST ZAP70 LGALS9 PRSS27 PGD ACVRL1 EIF4H FCN2 AKR7A2 LTA4H AFP RAC3 ICAM3 TNFRSF4 SEMA3E GHRL MASP1 JAM2 SERPINA3 ADCYAP1 CYP3A4 KPNB1 RB1 BCL2 FGF8 CEBPB KLK14 IL3 AURKB IL12RB1 KREMEN2 FLT3 IFNA2 TNNT2 MET PPBP DDC BRF1 CAMK2D OPCML GFRA3 TPO ENTPD3 CDH15 TNFRSF8 GAPDH CCL11 THPO FGF20 CDC42BPB RPS6KA5 TF CNTF XRCC6 NPPA PDE2A P4HB PECAM1 ENG OSM INS NAGK ENTPD1 HMGB1 LAYN EPHA3 IL37 BGLAP CDC37 CCL26 TLR4 MMP16 GPC3 PIM1 DKKL1 TNFRSF10B PPP3R1 CX3CL1 IFNL1 FGFR3 DSG1 STK17B FAP CCL21 NRXN1 BMP10 CD80 PDE11A TGFB1 CA4 NTF3 AREG PTK6 TNFRSF11A MSR1 TGM3 CCL5 GDF11 LTBR HK1 KAT6A DYRK3 MICA FTCD IL17B TNFSF4 DAPK2 TNFRSF10D ENTPD5 LGALS8 HBEGF AKT2 EIF4G2 PLAUR ABL2 ADM ANGPT2 JUN BMP7 EPHB4 THBS4 PLG CMPK1 CADM3 APOD TACSTD2 MMP17 CTSV AMIGO2 PRSS22 FGF9 CHEK1 CSNK2A1 VEGFA IL10RB ACY1 ERAP1 PRL PIAS4 KLK12 CSF1 MMEL1 CDH6 STAB2 BIRC7 CA7 CHRDL1 MPL SLITRK1 LRPAP1 PSME1 FCGR2B TBP LGMN IL16 SPOCK2
